Paper: PMC10689970
Source: Rummagene, which extracts columns of genes from supplementary tables. Genes are given as human symbols even where the study used another organism, and not in the table's order.

Column: CTM2-13-e1490-s001.docx-2-Genes
Caption: (scTCR‐seq) on nine treatment‐naive GAC patients, including different Lauren's subtypes (Figure 1A and Figure **S1A**)  Supporting Information  Click here for additional data file
Genes (145): TSC22D3, HLA-DQB1, B3GNT5, ATP2B1, S100A12, LIPA, MT1E, VCAN, CST3, PTGS2, PPIF, FOLR3, DNASE1L3, APOBEC3A, RGCC, HLA-DMA, COXFA4L3, CCL18, ACP5, TMEM176B, TUBA1B, IL6, TNIP3, IL1RN, EREG, MIF, PROCR, GNG2, FKBP5, GPNMB, SLC40A1, MS4A6A, CTSD, CXCL1, C1QA, CXCL5, INHBA, HLA-DRB1, CH25H, ALOX5AP, S100A10, ARL4C, GRN, SELENOP, CD163, DAB2, S100A9, BCL2A1, FBP1, CD93, TMEM176A, IL1B, IL1A, ITM2B, PHLDA1, ACSL3, ANXA1, THBD, RNASE1, CD74, TNFAIP6, AQP9, CTSZ, MS4A7, CALM1, FABP5, PLEC, CTSL, IL1R2, CCL24, HLA-DPA1, CA12, EHD1, TREM2, HLA-DQA1, CXCL8, FPR2, SLA, GK, A2M, S100A6, SOD2, MRC1, CCL3, HLA-DMB, RGS1, PLD3, MMP9, SLC2A3, TNFRSF1B, C1QB, DUSP4, CEBPD, FGL2, TIMP1, PLTP, MMP19, MCEMP1, TNIP1, CCL20, TUBA1C, SLC25A37, TRAF1, C1QC, CCL4L2, SERPINB9, MS4A4A, SPP1, FN1, MT2A, NAMPT, APOC1, PLIN2, NT5E, LRRFIP1, CCL7, C5AR1, C1orf162, CD300E, CTSC, LGMN, LPL, DDIT4, APOE, OASL, ANGPTL4, S100A8, RETN, CCL3L1, HSPA6, TXNIP, CD44, PLAUR, MMP12, FCN1, G0S2, PPBP, FOLR2, AKAP12, YWHAH, IVNS1ABP, AKR1B1, CCL4, WTAP, HLA-DPB1

Column: CTM2-13-e1490-s001.docx-3-Genes
Caption: (scTCR‐seq) on nine treatment‐naive GAC patients, including different Lauren's subtypes (Figure 1A and Figure **S1A**)  Supporting Information  Click here for additional data file
Genes (309): PSMD8, TIMM23, DPM2, CSF2, PGAM1, CD68, CXCR6, IRF4, FCER2, HMGN1, CDCA4, HILPDA, CORO1C, TYMS, IDH2, TEAD4, RUVBL2, GMFB, ANLN, KRT81, TNFSF12, IL1R2, MRPL13, TPI1, KRT86, TUBA1B, PLEKHG3, CCL24, LDHA, B4GALT2, UBE2L6, GALM, IFI35, PSMB7, TUBB6, SLC16A1, MMP14, MYO7A, NUDT15, PPARD, PTGFRN, IL10, KRT17, VEZT, TGFB2, PGF, CD163, SHCBP1, E2F1, FEN1, DUSP4, IFNG, ANXA5, MCM4, TOX, GZMK, DCBLD1, CCL2, BNC1, CST7, KIF4A, CCL17, VEGFC, SLC25A32, PPP4R1, RGS1, IGFLR1, TBX21, MSR1, TPD52L2, CD200R1, CD38, VEGFB, CD63, RNPS1, SDC1, VEGFD, GZMA, SYNGR2, PGK1, CCL3, MRPL14, PCNA, VCAM1, AURKA, SIRPG, CXCL8, SEC61G, CTSV, LGALS3, MIF, CA9, PLK1, HLA-DRB5, MRGBP, RANBP1, S100A10, PDZD11, ADM, TOP2A, CTSA, GNAI1, STMN1, CD274, RAN, ISG15, PYGL, IL2, TGFB1, CDKN3, FOXM1, IL1RN, MTX1, CCNB1, APOBEC3C, HK2, CD27, CTSB, GZMH, FASLG, AK3, FN1, CXCL9, NTMT1, CXCL11, CCL5, TUBA1C, HMGB2, LRRC42, LAG3, TIGIT, GPI, IL4R, ESRP1, HES2, DDIT4, XPO5, CD86, TRMT5, PFKP, KLRB1, MMP19, GSS, CDK2AP2, CCNE1, CSF1R, NDFIP2, ALDOA, S100A3, TNFRSF1B, GPR25, PTTG1, VEGFA, MKI67, TNFRSF9, PRF1, FCGR1A, NDRG1, HAVCR2, ATP6V1C2, H2AZ1, CCND1, PPM1J, P4HA1, HLA-DRA, CNIH4, TNF, MCM3, MCM6, MAP7D1, CD8A, VTCN1, MRC1, LYVE1, SARDH, COL4A5, CCL20, PDCD1, PAWR, FABP5, PSMB3, CKS2, GZMB, PFKFB4, KLRK1, COL4A6, CTLA4, COX5A, PLAU, RGS2, PDIA6, ARG2, BCAR1, TNS4, YKT6, FKBP1A, IRF5, ACOT7, VAPB, RBPJ, ANGPTL4, PSMC3, IL1B, SNRPB, EIF2S1, IGF2BP2, LAYN, ARG1, PHLDA1, MNAT1, KYNU, CTSW, CCL13, PSRC1, CTSD, ENO1, MCM2, SNX24, CD82, DYNLL1, IL6, SIT1, CDC50B, TPBG, PSMD2, UTP11, MRPL15, BST2, COTL1, PSMD4, SNAP47, PDCD1LG2, MARCO, TNFSF8, CXCL10, CCR7, EGF, GAPDH, WNT7B, GNLY, CHCHD2, TNFRSF18, IRF1, IL1A, MYBL2, KIF20A, NKG7, TFAP2C, SLCO1B3, TNIP3, PSMA7, PRDX5, NME1, CD40, ZWINT, ITM2A, CXCL5, CCL18, SLC6A8, HOMER1, MCTS1, CA12, TGFB3, ANKRD37, BMS1, CCL22, ENTPD1, SAMSN1, CD7, DEK, BNIP3, BUB1, ITGAE, RNF24, PVR, CLEC7A, CCL4, ACP5, SLC2A1, LDLR, PARK7, SPTB, SLIRP, FOSL1, PTPRC, LRP2BP, MRPS17, FOXP3, MMP9, CD14, TLR4, KCTD11, CCND2, DNPH1, ANKRD9, ADORA2B, MCM5, IDO1, HAUS2, PTGS2, PRDX3, RAB27A, MAD2L2, SACK1B, CXCL12, CXCL13, CD80, KLRD1, CD276
